Paper: PMC9945756
Source: Rummagene, which extracts columns of genes from supplementary tables. Genes are given as human symbols even where the study used another organism, and not in the table's order.

Column: main.nxml--Gene_name
Caption: molecule-1 (CD31), hypoxia-inducible factor-1 alpha (HIF1A), and fibroblast growth factor-1 (FGF1), were listed in **Table 2**  Primers used for RT-qPCRGAPDHBMP-2Runx-2OCNCD31HIF1AFGF1
Genes (5): BGLAP FGF1 GAPDH HIF1A PECAM1
